Gene lists read by software from the paper's tables and supplementary files (Rummagene). Names were converted to human gene symbols, whatever the organism studied; row order is not kept.

Genes (14): AFG2A, BAZ1A, CAPRIN1, CLASP1, EIF3CL, JAK1, MARS1, MCM3, MYO1D, NKRF, PRKDC, PSMD2, RPL37, SLC25A5
Column: 41419_2024_7160_MOESM7_ESM.xlsx-dat_filt-Gene_Symbol

Paper: PMC11543946
